Gene lists read by software from the paper's tables and supplementary files (Rummagene). Names were converted to human gene symbols, whatever the organism studied; row order is not kept.

Genes (412): A1CF, ABCA12, ABCA3, ABCC3, ABI3BP, ACTL8, ACVRL1, ADAM12, ADAMTS1, ADH1B, ADM2, AFF3, AFP, AGR2, AGT, AHNAK2, AK4, AKR1D1, ALB, ALDH3B2, ALPI, ALX1, ANGPT1, ANKRD34B, ANLN, ARC, ARHGAP31, ARHGEF26, ARHGEF39, ASF1B, ASPNAT, ATOH7, AURKA, AURKB, BARX2, BDNF, BHMT2, BIRC5, BRIP1, C1QTNF6, C2CD4A, CACNA1E, CACNA1I, CASKIN1, CAV1, CAV2, CAVIN1, CAVIN2, CBX2, CCL14, CCNE1, CCNE2, CD93, CDC25A, CDCA5, CDCA7, CDCA8, CDH3, CDH5, CDK1, CDKN2A, CDO1, CEACAM1, CELSR3, CEMIP, CENPA, CGA, CHEK1, CIT, CLDN5, CLDN6, CLEC14A, CLSPN, CNTNAP2, COCH, COL11A1, COL1A1, COL5A1, COL5A2, CPS1, CREG2, CSAG1, CSRNP1, CTHRC1, CXCL2, CYP27C1, CYP2B6, CYP3A7, CYP4F11, CYP4F3, DACH1, DEFA3, DEPDC1, DEPDC1B, DIO2, DIRAS1, DKK1, DLC1, DLGAP5, DLX1, DLX2, DLX3, DLX5, DLX6, DNA2, DNAJC22, DNASE1L3, DNMT3B, DPYSL5, DRP2, DUSP9, E2F2, E2F7, ECEL1, ECT2, EDN1, EDNRB, EFNA3, EGLN3, ELAPOR2, ELAVL2, EMP2, EN2, ENTPD2, EPHB2, EPHX4, EREG, ERO1A, ESPL1, ESPN, ETNPPL, EZH2, F5, FA2H, FAM111B, FAM133A, FAT2, FBXO32, FBXO43, FGF5, FGL1, FHL2, FNDC1, FOXA3, FOXG1, FOXM1, FSTL4, GABBR2, GAD1, GAL, GBX2, GCLC, GDA, GIMAP6, GINS1, GLDC, GLIPR2, GPM6A, GPR37, GPR52, GPRIN1, GPT2, GPX2, GPX3, GREB1, GREM1, GRHL3, GRIA1, GRM4, GSC, GTSE1, HABP2, HECW1, HEG1, HGD, HMGA1, HMGA2, HMGB3, HNF4A, HOXB9, HOXC10, HOXC11, HOXC13, HPSE2, HROB, HS6ST2, HSPB6, HTR2C, IGF2BP1, IGF2BP3, IGFBP3, IL11, IL7R, INAVA, INSM1, ISL1, ITGA11, ITPKA, JCAD, JPH3, KCNE4, KCNK12, KDELR3, KIAA0408, KIF11, KIF14, KIF15, KIF18B, KIF23, KIF4A, KLF4, KRT15, KRT17, KRT80, LAMP3, LCN15, LCT, LDLR, LGSN, LHX2, LIN28A, LIN28B, LRRC15, LRRC32, LYPD1, LYPD3, MAGEA1, MAGEA12, MAP7D2, MASP1, MCM10, MCM2, MDK, MELK, MESP1, MESP2, MEX3A, MFAP4, MKI67, MKRN3, MME, MMP11, MMRN2, MSI1, MUC13, MYCN, MYEOV, MZB1, NALF2, NCAN, NCAPG, NDRG4, NECAB1, NECTIN4, NEFL, NEK2, NEUROD1, NMNAT2, NPTX1, NPTX2, NQO1, NR4A3, NTM, NTSR1, NUSAP1, OIP5, OLR1, ONECUT2, ORC6, OTUD1, OTX1, OVOL1, PABPC1L, PAH, PALM2AKAP2, PAX3, PAX9, PCDH8, PCLAF, PCOLCE2, PCP4, PDZD2, PEAR1, PHLDA2, PIMREG, PKNOX2, PKP1, PLAU, PLEK2, PLOD2, PNMA5, POLQ, POU4F1, PRC1, PROM2, PRR11, PRX, PSAT1, PTGES, PTPRZ1, RAB3B, RAC3, RAD51, RAD51AP1, RAI2, RET, RGS17, RHOV, RIMBP2, RMI2, RNFT2, ROBO4, RSPO2, RTKN2, S1PR1, SACK1D, SALL1, SALL4, SAPCD2, SBK1, SCN8A, SEMA6A, SEMA6D, SERINC2, SERPINB5, SGO1, SH2D5, SH3GL2, SH3GL3, SHCBP1, SIX1, SKA3, SLC16A14, SLC16A9, SLC2A1, SLC39A8, SLC44A5, SLC6A15, SLC7A11, SLC7A5, SLC9A2, SLC9A3, SLCO1B3, SLCO5A1, SLIT2, SLITRK1, SOX11, SOX17, SOX21, SOX3, SOX7, SP5, SPN, SPOCK1, SPP2, SPTBN2, SPTSSB, ST8SIA2, STAC, STIL, STX1A, SULF1, SUSD2, SYNGR3, SYT12, SYT7, TBX3, TCN1, TENM1, TESC, TEX19, TFPI2, TFR2, TGFBR3, THBD, THBS2, TICRR, TLL2, TLX1, TM4SF4, TM4SF5, TMEM156, TMEM184A, TMEM63C, TMEM74, TNS1, TOP2A, TOX3, TPX2, TRIM9, TRIP13, TSPAN18, UCHL1, UGT1A1, UGT1A10, UGT1A3, UGT1A6, UGT1A7, UGT1A8, UHRF1, UPK3B, USH1C, VGF, VSIG4, VTCN1, WNK2, WWC2, XDH, ZIC1, ZIC2, ZIC5, ZWINT
Column: 12920_2020_834_MOESM4_ESM.xlsx-Additional_file_4--Table_SIV-target
Caption: starBase. As a result, has-miR-1270, has-miR-506-3p and has-miR-330-3p were involved in 561 interactions with **4**  Additional file 4. Table S4: targeted miRNAs interacted with DEmRNAs

Genes (2189): A1CF, A2ML1, ABCA12, ABCA3, ABCA4, ABCA8, ABCB4, ABCB6, ABCC11, ABCC2, ABCC3, ABCG2, ABI3BP, ACADL, ACHE, ACKR1, ACKR4, ACMSD, ACRV1, ACSM2A, ACTL8, ACTN2, ACVRL1, ACY3, ADAM12, ADAM18, ADAM2, ADAM28, ADAM7, ADAM8, ADAMDEC1, ADAMTS1, ADAMTS14, ADAMTS16, ADAMTS20, ADAMTS8, ADAMTSL3, ADCY8, ADCYAP1R1, ADGRB1, ADGRD2, ADGRE1, ADGRE3, ADGRF1, ADGRF4, ADGRG4, ADGRG7, ADH1B, ADM2, ADRA1A, ADRB1, ADRB2, ADTRP, AFF3, AFP, AGBL1, AGER, AGMAT, AGR2, AGRP, AGT, AGTR2, AHNAK2, AHSG, AIM2, AK4, AKAP14, AKR1B10, AKR1B15, AKR1C1, AKR1C2, AKR1C3, AKR1C4, AKR1D1, AKR7A3, ALAS2, ALB, ALDH3B2, ALG1L2, ALKAL1, ALKAL2, ALOX15, ALOXE3, ALPI, ALPK2, ALX1, ALX3, AMBP, ANGPT1, ANGPT4, ANGPTL1, ANGPTL3, ANGPTL5, ANGPTL7, ANKRD1, ANKRD18B, ANKRD22, ANKRD29, ANKRD30BL, ANKRD33, ANKRD34B, ANKRD34C, ANKRD36C, ANKRD40CL, ANKRD66, ANKRD7, ANKS4B, ANLN, ANO2, ANOS1, ANTXRL, ANXA10, ANXA8L1, AOC1, AOC3, APCDD1L, APELA, APOA4, APOBEC1, APOBEC3B, APOF, AQP10, AQP4, AQP6, ARC, ARHGAP11A, ARHGAP31, ARHGAP36, ARHGAP40, ARHGAP6, ARHGEF15, ARHGEF26, ARHGEF39, ARL14, ARL9, ARMH2, ARSH, ARSL, ART4, ARTN, ASCL1, ASF1B, ASIC5, ASPA, ASPHD1, ASPM, ASPNAT, ATOH1, ATOH7, ATP10B, ATP1A2, ATP4A, ATP4B, ATP6V0A4, ATP6V1C2, AUNIP, AURKA, AURKB, AVPR1B, AWAT1, AWAT2, B3GAT1, B3GNT3, B3GNT4, B3GNT6, B4GALNT1, B4GALNT2, B4GALNT4, BAIAP2L2, BANF2, BARHL2, BARX1, BARX2, BCAN, BCAS1, BCHE, BCL2L10, BCL2L15, BCO1, BDNF, BEAN1, BECN2, BEND2, BEST3, BHLHA15, BHMT, BHMT2, BIK, BIRC5, BLACAT1, BLID, BLM, BMAL2, BMP15, BMP8A, BMPER, BNIP5, BOLL, BPIFA1, BPIFA2, BPIFB2, BPIFB4, BPIFB6, BPIFC, BRDT, BRIP1, BTBD16, BTNL9, BUB1, BUB1B, C10orf67, C10orf71, C10orf90, C11orf86, C11orf97, C12orf42, C12orf56, C14orf132, C14orf39, C16orf78, C17orf78, C18orf63, C1QL1, C1QL2, C1QL4, C1QTNF6, C1QTNF7, C1orf105, C1orf87, C20orf141, C20orf202, C2CD4A, C2CD4D, C4BPB, C4orf54, C5orf34, C5orf46, C6orf15, C8B, C8orf74, CA10, CA3, CA4, CA5A, CA6, CA7, CA9, CABP5, CABYR, CACNA1B, CACNA1E, CACNA1I, CACNA1S, CACNA2D2, CACNG5, CAGE1, CALB1, CALCA, CALCB, CALCRL, CALML3, CALML5, CALML6, CALR3, CALY, CAMK2B, CAMK2N2, CAMP, CAPSL, CAPZA3, CARD14, CARD18, CARTPT, CASKIN1, CASP14, CASQ2, CATSPERB, CATSPERD, CATSPERQ, CATSPERT, CAV1, CAV2, CAV3, CAVIN1, CAVIN2, CBLC, CBX2, CBY2, CCBE1, CCDC141, CCDC150, CCDC154, CCDC166, CCDC169, CCDC169-SOHLH2, CCDC177, CCDC178, CCDC185, CCDC198, CCDC54, CCDC85A, CCKAR, CCL14, CCL23, CCL24, CCL25, CCM2L, CCN4, CCN5, CCNA2, CCNB1, CCNB2, CCNE1, CCNE2, CCNO, CCNP, CD101, CD300C, CD300LG, CD36, CD52, CD5L, CD79A, CD93, CDA, CDC20, CDC25A, CDC25C, CDC45, CDC6, CDCA2, CDCA3, CDCA5, CDCA7, CDCA8, CDH15, CDH17, CDH18, CDH19, CDH3, CDH5, CDH7, CDHR2, CDHR5, CDK1, CDK5R2, CDKN2A, CDKN3, CDO1, CDT1, CDX2, CEACAM1, CEACAM5, CEACAM7, CEACAM8, CELA2B, CELF3, CELF5, CELSR3, CEMIP, CENPA, CENPE, CENPF, CENPI, CENPK, CENPU, CEP55, CFAP107, CFAP161, CFAP210, CFAP276, CFAP52, CFAP77, CFD, CFHR3, CFHR4, CFHR5, CFP, CGA, CGB3, CGB5, CGB8, CGNL1, CGREF1, CHAT, CHEK1, CHGB, CHODL, CHRDL1, CHRM1, CHRM2, CHRNA2, CHRNA5, CHRNA9, CHRNB4, CHRND, CIDEC, CILP, CILP2, CIMAP1C, CIMIP1, CIT, CKAP2L, CKM, CKMT1A, CKMT1B, CLDN10, CLDN18, CLDN2, CLDN5, CLDN6, CLDN9, CLEC14A, CLEC1A, CLEC2A, CLEC2L, CLEC3A, CLEC3B, CLEC4M, CLIC5, CLPS, CLPSL1, CLPSL2, CLRN3, CLSPN, CLXN, CMTM2, CMTM5, CNBD1, CNFN, CNGA1, CNGA3, CNGB1, CNGB3, CNMD, CNPY1, CNTFR, CNTN6, CNTNAP2, CNTNAP4, CNTNAP5, COCH, COL10A1, COL11A1, COL17A1, COL1A1, COL22A1, COL25A1, COL2A1, COL3A1, COL5A1, COL5A2, COL6A6, COL7A1, COL9A1, COLEC10, COMP, CORO2B, COX4I2, COX6B2, COX7B2, COXFA4L3, CP, CPB2, CPLX2, CPN1, CPNE4, CPNE7, CPS1, CPXM1, CRABP1, CRABP2, CRCT1, CREG2, CRH, CRHR1, CRLF1, CRTAC1, CRYBA2, CRYGN, CSAG1, CSAG2, CSAG3, CSF3, CSRNP1, CST1, CST11, CST2, CST4, CSTL1, CT55, CT83, CTAG2, CTHRC1, CTSV, CTXND1, CWH43, CXCL13, CXCL14, CXCL2, CXCR1, CXCR2, CYP1A1, CYP1A2, CYP24A1, CYP26A1, CYP27B1, CYP27C1, CYP2B6, CYP2C19, CYP2F1, CYP3A7, CYP4B1, CYP4F11, CYP4F3, CYYR1, DACH1, DAO, DCAF12L1, DCAF12L2, DCAF4L2, DCAF8L1, DCAF8L2, DCC, DCST1, DCST2, DCSTAMP, DDIT4L, DDN, DDX4, DDX53, DEFA3, DEFA4, DEFB126, DEPDC1, DEPDC1B, DEPDC7, DERL3, DES, DGKI, DGKK, DIO2, DIPK1C, DIRAS1, DISP3, DKK1, DKK2, DKK4, DLC1, DLGAP5, DLK1, DLL3, DLX1, DLX2, DLX3, DLX5, DLX6, DMBX1, DMP1, DMRT1, DMRTA2, DMRTC2, DNA2, DNAAF6, DNAH14, DNAJC12, DNAJC22, DNASE1L3, DNASE2B, DNMT3B, DOK5, DPEP2, DPP10, DPP6, DPPA2, DPYSL5, DQX1, DRC5, DRGX, DRP2, DSG3, DSG4, DSP, DSPP, DUOX1, DUSP4, DUSP9, DUXA, E2F2, E2F7, E2F8, ECE2, ECEL1, ECRG4, ECSCR, ECT2, EDDM3A, EDN1, EDN3, EDNRB, EEF1A2, EFCC1, EFNA2, EFNA3, EFNA4, EGF, EGLN3, EIF4E1B, ELAPOR2, ELAVL2, ELOA2, EMCN, EME1, EMP2, EMX1, EN2, ENO3, ENPP3, ENTPD2, ENTPD8, ENTREP1, ENTREP2, EPAS1, EPHA10, EPHA6, EPHA8, EPHB2, EPHX3, EPHX4, EPN3, EPPIN-WFDC6, EPS8L3, EPYC, ERCC6L, EREG, ERFE, ERG, ERICH3, ERICH4, ERN2, ERO1A, ERVV-1, ERVV-2, ESCO2, ESPL1, ESPN, ETNPPL, ETV4, EVX1, EVX2, EXD1, EXO1, EYS, EZH2, F11, F12, F2, F5, F7, FA2H, FABP12, FABP4, FABP7, FAM107A, FAM110D, FAM111B, FAM131C, FAM133A, FAM162B, FAM177B, FAM178B, FAM180B, FAM216B, FAM25A, FAM9B, FANCD2OS, FAP, FAT2, FBXO32, FBXO43, FBXO47, FCGR3B, FCN3, FCRL4, FCRL5, FERMT1, FETUB, FEZ1, FEZF1, FFAR4, FGA, FGB, FGD5, FGF10, FGF11, FGF19, FGF20, FGF21, FGF5, FGFBP2, FGFR4, FGL1, FGR, FHL1, FHL2, FHL5, FIBIN, FMO2, FMR1NB, FNDC1, FNDC9, FOLR3, FOSB, FOXA3, FOXB1, FOXD1, FOXD3, FOXE1, FOXE3, FOXF1, FOXG1, FOXH1, FOXI3, FOXL2, FOXL2NB, FOXM1, FOXO6, FPR2, FREM3, FRMD3, FRMD5, FSD1, FSIP2, FSTL4, FSTL5, FTCD, FTHL17, FUT2, FUT3, FUT6, FUT9, FXYD1, FZD9, G6PC1, G6PC2, GABBR2, GABRA3, GABRA4, GABRA5, GABRG2, GABRG3, GABRP, GABRQ, GABRR1, GABRR3, GAD1, GAL, GAL3ST2, GALNT14, GALR3, GAP43, GARIN1B, GARIN4, GAST, GBX1, GBX2, GC, GCG, GCGR, GCKR, GCLC, GCM1, GCNT3, GCOM1, GDA, GDF10, GDF2, GDNF, GFAP, GFRA3, GFY, GGTLC3, GH2, GHR, GIMAP6, GIMAP8, GINS1, GINS2, GINS4, GIP, GJB2, GJB3, GJB4, GJB5, GJB6, GLB1L3, GLDC, GLDN, GLIPR2, GLRA3, GLYATL1, GLYATL2, GLYATL3, GNG4, GNGT1, GOLGA7B, GOLM1, GP2, GP9, GPA33, GPC2, GPC3, GPD1, GPER1, GPIHBP1, GPM6A, GPR12, GPR146, GPR17, GPR19, GPR26, GPR35, GPR37, GPR50, GPR52, GPR78, GPR87, GPRC6A, GPRIN1, GPT, GPT2, GPX2, GPX3, GREB1, GREB1L, GREM1, GRHL3, GRIA1, GRIK2, GRIK4, GRIN1, GRIN2D, GRK5, GRM4, GSC, GSDMC, GSG1L, GSTA3, GSTM5, GTSE1, GTSF1L, GUCA1A, GYG2, GYPB, GYPE, H1-1, H1-3, H1-4, H1-5, H1-6, H2AC11, H2AC12, H2AC13, H2AC14, H2AC16, H2AC17, H2AC21, H2AC25, H2AC4, H2AC7, H2AC8, H2BC1, H2BC11, H2BC13, H2BC14, H2BC17, H2BC18, H2BC3, H2BC5, H2BC9, H3C1, H3C10, H3C11, H3C12, H3C2, H3C3, H3C4, H3C7, H3C8, H4C1, H4C11, H4C12, H4C13, H4C14, H4C2, H4C3, H4C4, H4C5, H4C6, H4C8, HABP2, HAL, HAO1, HAS1, HAVCR1, HBA1, HBA2, HBB, HBD, HBEGF, HBG2, HBM, HBZ, HCAR1, HCN1, HCN2, HECW1, HEG1, HELLS, HELT, HEMGN, HEPACAM2, HEPHL1, HES6, HGD, HGFAC, HHIP, HHIPL2, HHLA2, HIGD1B, HJURP, HMGA1, HMGA2, HMGB3, HMMR, HMX2, HNF1A, HNF4A, HNF4G, HOATZ, HORMAD1, HOXA1, HOXA10, HOXA11, HOXA13, HOXB13, HOXB7, HOXB8, HOXB9, HOXC10, HOXC11, HOXC12, HOXC13, HOXC6, HOXC8, HOXC9, HOXD11, HOXD12, HOXD13, HOXD4, HPCA, HPDL, HPSE2, HRG, HRH3, HROB, HS6ST2, HSD17B6, HSF2BP, HSPA12B, HSPB3, HSPB6, HTR1D, HTR2C, HTR3A, HTR3B, HTR3C, IAPP, IBSP, IFITM5, IFNE, IFNK, IFNL2, IFNL3, IGF2BP1, IGF2BP3, IGFBP1, IGFBP3, IGFBPL1, IGFL1, IGFL2, IGFL3, IGFL4, IGLL1, IGLL5, IGLON5, IGSF1, IGSF10, IGSF9, IL11, IL17A, IL17C, IL17REL, IL19, IL1RAPL2, IL20RB, IL22RA2, IL23A, IL31RA, IL33, IL33R, IL36G, IL36R, IL36RN, IL37, IL5RA, IL6, IL7R, INA, INAVA, INHA, INMT, INSL3, INSL4, INSL6, INSM1, INSRR, INSYN2A, IQANK1, IQCM, IQCN, IQGAP3, IQSEC3, IRX4, ISL1, ISM2, ISX, ITGA11, ITGA8, ITIH5, ITIH6, ITLN1, ITLN2, ITM2A, ITPKA, ITPRID1, IVL, JAKMIP3, JAM2, JCAD, JPH3, JPH4, JSRP1, KANK3, KBTBD12, KCNA10, KCNA4, KCNA5, KCNA7, KCNC2, KCND2, KCNE4, KCNG2, KCNIP1, KCNJ10, KCNJ18, KCNK10, KCNK12, KCNK3, KCNK9, KCNN4, KCNQ2, KCNQ5, KCNT2, KCNU1, KCNV1, KCP, KCTD4, KDELR3, KHDC1L, KIAA0408, KIF11, KIF14, KIF15, KIF18B, KIF1A, KIF20A, KIF23, KIF26B, KIF2C, KIF4A, KIF5A, KIFC1, KIRREL2, KISS1R, KL, KLF4, KLHDC8A, KLK12, KLK3, KLK6, KLK8, KLRF2, KNG1, KNL1, KNTC1, KPNA7, KREMEN2, KRT14, KRT15, KRT16, KRT17, KRT20, KRT3, KRT33B, KRT34, KRT4, KRT6A, KRT6B, KRT6C, KRT75, KRT78, KRT79, KRT80, KRT81, KRT83, KRTAP2-3, KRTAP3-1, KRTAP4-1, KRTAP5-1, LAMP3, LARGE2, LBP, LBX2, LCN12, LCN15, LCN2, LCN6, LCN8, LCT, LDB2, LDLR, LEMD1, LGALS4, LGALS7B, LGI2, LGI3, LGR4, LGSN, LHB, LHCGR, LHFPL3, LHFPL4, LHFPL5, LHX1, LHX2, LHX3, LHX5, LHX8, LILRA5, LIM2, LIMS2, LIN28A, LIN28B, LIN7A, LINGO1, LIPF, LIPI, LIPK, LIPM, LIPN, LOC102723475, LOXHD1, LPL, LPO, LRFN2, LRRC14B, LRRC15, LRRC18, LRRC2, LRRC32, LRRC36, LRRC66, LRRC71, LRRIQ4, LRRN3, LRRTM1, LTBP4, LY6D, LY6G6F, LY6K, LYPD1, LYPD3, LYPD4, LYPD6B, LYPD8, LYVE1, LYZL2, MAD2L1, MAG, MAGEA1, MAGEA10, MAGEA11, MAGEA12, MAGEA3, MAGEA4, MAGEA6, MAGEA8, MAGEA9B, MAGEB1, MAGEB2, MAGEB6, MAGEC1, MAGEC2, MAGEC3, MAJIN, MAMDC2, MAP7D2, MARCO, MASP1, MAST1, MB, MC4R, MC5R, MCCD1, MCEMP1, MCF2, MCHR1, MCHR2, MCIDAS, MCM10, MCM2, MCM4, MDGA2, MDK, MEGF10, MEIOB, MEIOC, MEIOSIN, MELK, MELTF, MESP1, MESP2, MEX3A, MFAP3L, MFAP4, MGAT3, MIA, MINAR1, MIOX, MKI67, MKRN3, MME, MMP1, MMP10, MMP11, MMP12, MMP13, MMP17, MMP19, MMP20, MMP3, MMP7, MMP9, MMRN1, MMRN2, MND1, MNX1, MOGAT1, MOGAT2, MOGAT3, MORN5, MPIG6B, MRC1, MROH2A, MROH6, MROH9, MS4A7, MSI1, MSMB, MSR1, MT1M, MTNR1A, MUC13, MUC16, MUC17, MUC2, MUC20, MUC21, MUC3A, MUC4, MUC5AC, MUC5B, MUC6, MYADML2, MYBL2, MYBPC1, MYBPH, MYCN, MYCT1, MYEOV, MYH2, MYH6, MYH7, MYO18B, MYO3B, MYOC, MYPN, MYT1, MYZAP, MZB1, NAA11, NALF2, NAT16, NBPF4, NBPF6, NCAN, NCAPG, NCAPH, NCCRP1, NCKAP5, NDC80, NDP, NDRG4, NDST4, NEB, NEBL, NECAB1, NECAB2, NECTIN4, NEFH, NEFL, NEIL3, NEK2, NELL1, NETO1, NEUROD1, NEUROG2, NGB, NGEF, NIM1K, NKAIN1, NKAIN3, NKAIN4, NKPD1, NKX1-2, NKX2-2, NKX2-4, NKX2-5, NKX3-2, NKX6-1, NLRC4, NLRP11, NLRP13, NLRP5, NLRP8, NME1, NMNAT2, NMU, NMUR1, NOTO, NOVA2, NOX5, NPBWR1, NPC1L1, NPFFR2, NPHS1, NPR1, NPSR1, NPTX1, NPTX2, NPW, NQO1, NR0B1, NR2E1, NR4A3, NR5A1, NRG3, NRK, NT5C1A, NTM, NTMT2, NTS, NTSR1, NUF2, NUP210L, NUSAP1, NWD2, NXPH1, NXPH3, NXPH4, OBP2A, OCIAD2, ODAM, ODAPH, OGDHL, OGN, OIP5, OLFM4, OLIG3, OLR1, OMP, ONECUT1, ONECUT2, ONECUT3, OPRD1, OPRK1, OPRM1, OR10A3, OR10G2, OR1F1, OR1J4, OR2B6, OR2W3, OR4C6, OR51E1, OR56A3, OR6K3, OR6N1, ORC1, ORC6, OSCAR, OTC, OTOG, OTOR, OTOS, OTUD1, OTX1, OTX2, OVCH1, OVCH2, OVOL1, OXT, P2RY6, P3H4, P4HA3, PABPC1L, PACRG, PACSIN1, PADI1, PADI3, PADI4, PAEP, PAFAH1B3, PAGE1, PAGE2, PAGE2B, PAGE5, PAH, PALM2AKAP2, PALMD, PANX2, PARPBP, PASD1, PATE2, PATE4, PAX3, PAX7, PAX9, PBK, PCARE, PCDH15, PCDH8, PCK1, PCLAF, PCOLCE2, PCP4, PCSK1, PCSK1N, PDCL2, PDIA2, PDK4, PDX1, PDZD2, PEAR1, PEBP4, PECAM1, PERM1, PF4, PFKP, PGLYRP1, PGLYRP3, PGLYRP4, PHACTR1, PHGR1, PHLDA2, PHOX2A, PHOX2B, PI16, PIF1, PIMREG, PIP5K1B, PITX1, PITX2, PIWIL1, PIWIL3, PKHD1L1, PKIB, PKMYT1, PKNOX2, PKP1, PLA2G1B, PLA2G2C, PLA2G2F, PLA2G4A, PLA2G4F, PLAAT1, PLAC1, PLAC9, PLAU, PLCZ1, PLD5, PLEK2, PLEKHN1, PLK1, PLK4, PLK5, PLOD2, PLPP2, PLPP4, PLPPR5, PLXNB3, PNCK, PNLIPRP3, PNMA3, PNMA5, PNMA6A, PNMA6E, PNMA6F, PNMA8C, PNPLA5, PODNL1, PODXL2, POLE2, POLQ, POM121L2, POU2AF2, POU3F2, POU4F1, POU6F2, PPBP, PPFIA4, PPP1R14B, PPP1R14D, PPP2R2C, PPP4R3C, PRAC2, PRAM1, PRAME, PRAP1, PRB1, PRB3, PRB4, PRC1, PRDM12, PRDM13, PRDM7, PRDM9, PRG4, PRKCG, PRKG2, PRLH, PRLHR, PROC, PROK2, PROM2, PRR11, PRR19, PRR20G, PRR32, PRR36, PRRX2, PRSS1, PRSS2, PRSS3, PRSS35, PRSS50, PRSS56, PRX, PSAT1, PSCA, PSG1, PSG3, PSG4, PSG5, PSG6, PSG9, PTCRA, PTGES, PTHLH, PTPN5, PTPRB, PTPRH, PTPRN, PTPRQ, PTPRZ1, PTTG1, PTX3, PYCR1, PYDC1, QPCT, QRFPR, RAB26, RAB3B, RAC3, RAD51, RAD51AP1, RAD54L, RADIL, RAET1L, RAI2, RAMP1, RAMP2, RAMP3, RASAL1, RASGEF1C, RASGRF1, RASIP1, RAX, RBBP8NL, RBFOX1, RBM46, RBP2, RCOR2, RDM1, REC114, RECQL4, REDIC1, REEP6, REG1A, REG4, RET, RETN, RETNLB, RFLNA, RFPL4B, RFX6, RFX8, RGCC, RGR, RGS17, RGS20, RGS7, RGS9, RHBDL1, RHBDL2, RHBG, RHCG, RHOV, RIMBP2, RIMS2, RIPPLY2, RLN3, RMI2, RNASE10, RNF113B, RNF182, RNF183, RNF186, RNF222, RNF225, RNFT2, ROBO4, RPL39L, RRM2, RS1, RSPH6A, RSPO1, RSPO2, RSPO4, RTBDN, RTKN2, RTL1, RTN4RL2, RUFY4, RUMY2, RUMY3, RUMY4, RXFP1, RXFP2, RXRG, S100A2, S100A3, S100A7, S100A7A, S100P, S1PR1, SAA1, SAA2, SAA2-SAA4, SAA4, SACK1A, SACK1B, SACK1C, SACK1D, SACK1F, SAGE1, SALL1, SALL3, SALL4, SAPCD2, SAXO5, SBK1, SBSN, SBSPON, SCARA5, SCG5, SCGB1A1, SCN4A, SCN4B, SCN7A, SCN8A, SCUBE1, SCUBE3, SEC14L3, SEC14L6, SEL1L2, SELE, SELENOV, SELP, SEMA3G, SEMA5A, SEMA6A, SEMA6D, SERINC2, SERPINA11, SERPINA4, SERPINA5, SERPINA7, SERPINA9, SERPINB3, SERPINB4, SERPINB5, SERPINB7, SERTM1, SFRP5, SFTPA1, SFTPA2, SFTPC, SFTPD, SGCA, SGCG, SGK2, SGO1, SH2D3C, SH2D4B, SH2D5, SH3GL2, SH3GL3, SHCBP1, SHISA8, SHOC1, SHOX2, SIGLEC11, SIM1, SIRPB1, SIRPD, SIX1, SIX2, SIX6, SKA1, SKA3, SKOR2, SLC13A5, SLC14A1, SLC14A2, SLC15A1, SLC16A14, SLC16A8, SLC16A9, SLC17A4, SLC17A9, SLC18A3, SLC19A3, SLC1A1, SLC1A7, SLC22A11, SLC22A8, SLC24A2, SLC25A10, SLC25A48, SLC27A6, SLC28A1, SLC28A2, SLC29A4, SLC2A1, SLC2A2, SLC2A5, SLC30A10, SLC30A2, SLC35F3, SLC35F4, SLC38A3, SLC38A8, SLC39A5, SLC39A8, SLC44A5, SLC4A1, SLC5A12, SLC5A5, SLC5A9, SLC6A11, SLC6A13, SLC6A15, SLC6A17, SLC6A18, SLC6A3, SLC6A4, SLC7A10, SLC7A11, SLC7A5, SLC7A9, SLC9A2, SLC9A3, SLC9A4, SLCO1A2, SLCO1B1, SLCO1B3, SLCO5A1, SLCO6A1, SLIT2, SLIT3, SLITRK1, SLITRK2, SLURP1, SMAD6, SMC1B, SMCO2, SMIM24, SMIM31, SMIM32, SMIM36, SMKR1, SMOC1, SMPX, SNORC, SNTN, SOHLH1, SOHLH2, SOSTDC1, SOX1, SOX11, SOX14, SOX17, SOX21, SOX3, SOX7, SP5, SP8, SP9, SPAAR, SPAG4, SPAG5, SPANXB1, SPANXC, SPATA19, SPATS1, SPC24, SPC25, SPDEF, SPDYC, SPINK1, SPINK13, SPINK2, SPINK4, SPINT4, SPMAP2, SPMAP2L, SPMIP6, SPN, SPOCK1, SPOCK2, SPP1, SPP2, SPRED3, SPRR1A, SPRR1B, SPRR2A, SPRR2D, SPRR2F, SPRR3, SPTB, SPTBN2, SPTSSB, SRMS, SRPK3, SRPX2, SRRM3, SRSF12, SRY, SSMEM1, SST, SSTR1, SSTR4, SSTR5, SSX1, SSX5, ST6GALNAC5, ST8SIA2, ST8SIA6, STAC, STARD8, STEAP1, STEAP1B, STIL, STK31, STK32A, STOML3, STPG3, STPG4, STRA6, STRA8, STRC, STRIP2, STUM, STX11, STX1A, STXBP5L, STXBP6, STYK1, SULF1, SULT1C3, SULT1C4, SULT4A1, SUN3, SUSD2, SVEP1, SYN2, SYNDIG1L, SYNGR3, SYNGR4, SYNPO2L, SYNPR, SYT12, SYT13, SYT14, SYT15, SYT16, SYT2, SYT5, SYT6, SYT7, TAC3, TAC4, TAF1L, TAF7L, TAL1, TAMALIN, TAS1R3, TAS2R13, TAS2R38, TAS2R46, TBC1D26, TBR1, TBX10, TBX15, TBX18, TBX3, TBX4, TBXT, TCEAL2, TCF21, TCF24, TCHHL1, TCN1, TDRD1, TDRD5, TEDC2, TEK, TEKT1, TEKT5, TENM1, TENT5B, TERT, TESC, TESMIN, TEX101, TEX11, TEX15, TEX19, TEX48, TEX55, TF, TFAP2A, TFAP2D, TFF1, TFF2, TFF3, TFPI2, TFR2, TGFBR3, TGFBR3L, TGIF2LX, TGM1, TGM5, TH, THBD, THBS2, THPO, THSD1, TICRR, TINAG, TK1, TLCD3B, TLL2, TLX1, TLX2, TLX3, TM4SF20, TM4SF4, TM4SF5, TMCO2, TMEFF1, TMEM100, TMEM132A, TMEM132C, TMEM145, TMEM156, TMEM171, TMEM179, TMEM184A, TMEM190, TMEM210, TMEM212, TMEM215, TMEM229A, TMEM238L, TMEM278, TMEM59L, TMEM63C, TMEM74, TMEM82, TMEM88, TMPRSS11A, TMPRSS11D, TMPRSS11E, TMPRSS11F, TMPRSS15, TMPRSS4, TMPRSS6, TMT1B, TNFRSF18, TNFSF11, TNNC1, TNNC2, TNNI3, TNNT1, TNR, TNS1, TNS4, TNXB, TONSL, TOP2A, TOX3, TPH2, TPPP3, TPTE, TPTE2, TPX2, TRAPPC3L, TRHDE, TRIM10, TRIM15, TRIM17, TRIM31, TRIM48, TRIM54, TRIM58, TRIM67, TRIM72, TRIM9, TRIP13, TROAP, TRPA1, TRPM1, TRPM5, TRPM8, TSACC, TSHR, TSPAN18, TSPAN8, TTC29, TTK, TTLL8, TTR, TTYH1, TUBA3C, TUBA4B, TUBB1, TUBB2B, TUBB3, TUBB4A, TUNAR, TWIST1, UBE2C, UBE2QL1, UBE2T, UBE2U, UCHL1, UCN2, UGT1A1, UGT1A10, UGT1A3, UGT1A6, UGT1A7, UGT1A8, UGT2A3, UGT2B10, UGT2B11, UGT2B15, UGT2B28, UGT3A1, UGT3A2, UGT8, UHRF1, UMODL1, UNC45B, UNC5CL, UNC93A, UPK1B, UPK3A, UPK3B, USH1C, USH1G, USHBP1, VAX1, VCX, VCX3A, VEGFD, VEPH1, VGF, VGLL2, VIL1, VIPR1, VIT, VSIG1, VSIG4, VSTM2L, VSX1, VTCN1, VWC2, VWDE, VWF, WDR38, WDR62, WDR72, WDR86, WDR87, WDR97, WFDC10B, WFDC12, WFDC3, WFIKKN2, WIF1, WNK2, WNT3, WNT3A, WNT7A, WWC2, XAGE1A, XAGE1B, XDH, XKR9, XKRX, XRCC2, YBX2, ZAN, ZBED2, ZBTB16, ZBTB8B, ZG16, ZG16B, ZIC1, ZIC2, ZIC3, ZIC4, ZIC5, ZMAT4, ZNF280A, ZNF560, ZNF648, ZNF695, ZNF716, ZNF723, ZNF729, ZPBP2, ZPLD1, ZWINT, ZYG11A
Column: 12920_2020_834_MOESM2_ESM.xlsx-Additional_file_3--Table_SIII-symbol_id
Caption: The expression data of 1**2**  Additional file 2. Table S2: List of DEmRNAs

Genes (166): ABCC3, ACVRL1, ADH1B, AFP, AGR2, AGT, AK4, ALB, ALPI, ANLN, ARHGAP31, ARHGEF26, ARHGEF39, ASF1B, ASPNAT, AURKA, AURKB, BDNF, BIRC5, BRIP1, CACNA1E, CAV1, CAVIN1, CBX2, CCNE1, CCNE2, CD93, CDC25A, CDCA5, CDCA7, CDCA8, CDH5, CDK1, CDKN2A, CDO1, CENPA, CGA, CHEK1, CIT, CLDN5, CLSPN, CNTNAP2, COL11A1, COL5A1, COL5A2, CSAG1, CXCL2, CYP2B6, CYP3A7, DACH1, DEPDC1, DEPDC1B, DLC1, DLGAP5, DLX6, DNA2, DNMT3B, DRP2, E2F2, ECT2, EDN1, EDNRB, EFNA3, EPHB2, ESPL1, ESPN, EZH2, F5, FBXO32, FBXO43, FGF5, FHL2, FOXM1, GAD1, GAL, GINS1, GLDC, GPR37, GPX2, GRIA1, GRM4, GTSE1, HMGA2, IGF2BP1, IGFBP3, INSM1, ITGA11, KDELR3, KIF11, KIF14, KIF15, KIF18B, KIF23, KIF4A, KLF4, KRT17, KRT80, LDLR, LHX2, LIN28A, LIN28B, LYPD1, MAGEA12, MCM10, MCM2, MDK, MELK, MKI67, MME, MMRN2, MYCN, NCAPG, NEFL, NEK2, NEUROD1, NQO1, NTM, NTSR1, NUSAP1, OIP5, OLR1, PAH, PAX3, PCLAF, PCOLCE2, PIMREG, PLAU, PLOD2, POLQ, POU4F1, PRC1, PTPRZ1, RAC3, RAD51, RAD51AP1, RMI2, S1PR1, SACK1D, SALL1, SGO1, SH3GL2, SH3GL3, SHCBP1, SKA3, SLIT2, SPN, SPTBN2, ST8SIA2, STIL, SULF1, SYT7, THBD, THBS2, TICRR, TLL2, TOP2A, TPX2, UGT1A1, UGT1A10, UGT1A3, UGT1A7, UGT1A8, UHRF1, VGF, XDH, ZWINT
Column: 12920_2020_834_MOESM9_ESM.xlsx-Additional_file_9--Table_SIX-node1
Caption: A total of 1081 interactions (Additional file **9**)  Additional file 9. Table S9: downstream DEmRNAs interactions

Genes (171): ABCC3, ADAMTS1, ADM2, AGT, AKR1D1, ALB, ALDH3B2, ALPI, ANLN, ARC, ARHGAP31, ASF1B, AURKA, AURKB, BDNF, BIRC5, BRIP1, CAV1, CAV2, CAVIN1, CAVIN2, CBX2, CCNE1, CD93, CDC25A, CDCA5, CDCA7, CDCA8, CDH3, CDH5, CDK1, CDO1, CEACAM1, CENPA, CHEK1, CIT, CLDN6, CLEC14A, CLSPN, COL11A1, COL1A1, COL5A1, CSAG1, CXCL2, CYP2B6, CYP4F3, DEPDC1, DEPDC1B, DKK1, DLC1, DLGAP5, DLX5, DNA2, DNMT3B, DPYSL5, E2F2, E2F7, ECT2, EDN1, EDNRB, EFNA3, ENTPD2, EPHB2, ESPL1, EZH2, F5, FOXG1, FOXM1, GABBR2, GAD1, GAL, GCLC, GDA, GINS1, GPR37, GRIA1, GSC, GTSE1, HGD, HMGA1, HTR2C, IGF2BP1, IGF2BP3, IGFBP3, IL7R, ISL1, ITGA11, KDELR3, KIF11, KIF14, KIF15, KIF23, KIF4A, KRT15, KRT17, LHX2, LIN28A, LIN28B, LYPD1, LYPD3, MAGEA1, MCM10, MCM2, MELK, MKI67, MSI1, MYCN, NCAN, NCAPG, NEK2, NEUROD1, NTSR1, NUSAP1, OIP5, OLR1, ORC6, PAX9, PCLAF, PCOLCE2, PIMREG, PLOD2, POLQ, PRC1, PRR11, PRX, PTPRZ1, RAC3, RAD51, RAD51AP1, RET, RHOV, RMI2, ROBO4, RSPO2, S1PR1, SALL4, SCN8A, SEMA6A, SEMA6D, SGO1, SH3GL2, SH3GL3, SHCBP1, SIX1, SKA3, SLC9A3, SLCO1B3, SLCO5A1, SOX17, SPN, SPP2, STIL, STX1A, TBX3, TFPI2, TICRR, TLL2, TNS1, TOP2A, TPX2, TRIM9, TRIP13, UGT1A1, UGT1A10, UGT1A3, UGT1A6, UGT1A7, UGT1A8, VGF, ZIC1, ZWINT
Column: 12920_2020_834_MOESM9_ESM.xlsx-Additional_file_9--Table_SIX-node2
Caption: A total of 1081 interactions (Additional file **9**)  Additional file 9. Table S9: downstream DEmRNAs interactions

Paper: PMC7731780
